Paper: PMC10665737
Gene lists read by software from the paper's tables and supplementary files (Rummagene). Names were converted to human gene symbols, whatever the organism studied; row order is not kept.

Column: main.nxml--Sample_Name
Caption: were isolated were listed in the table along with the isolate code score values (**Table 4**)  Identified bacterial strains by MALDI-TOFC2C3C4C5C6C7C8C10C11
Genes (7): C12orf57, C2, C3, C4A, C5, C6, C7
